Gene lists read by software from the paper's tables and supplementary files (Rummagene). Names were converted to human gene symbols, whatever the organism studied; row order is not kept.

Genes (33): ABL1, ACP6, AP2S1, ADCY6, ALG10, ACTB, ABHD11, AMPD3, ABCC3, CHM, AHR, ABLIM2, ACTA1, APP, AHCY, ABCG2, ABCC2, AQP1, AKT1, ACVR1, ABCC4, AR, ADAMTS6, ACE, AOC3, CDK1, CDK5R1, ARL2, ADAMTS14, ACAA1, BCR, ADORA1, CBFA2T3
Column: CPT-118-1463-s002.xlsx-Table_S4-Unnamed_3

Genes (34): APOO, ADORA2A, ADAMTS2, AMPD3, APOBEC3A, ASB2, ACTA1, ANK1, ACE, AHR, ADORA1, ARRB1, AIFM1, VRK1, CEBPA, AKT1, ACAA2, ATP6V1F, ABCD1, ATP1A1, ACVR1C, AR, APP, ABCC4, ATP1B1, ARL2, ADAMTS7, ACTB, ACP6, CUX1, ACTG1, DVL1, CRMP1, ALG12
Column: CPT-118-1463-s002.xlsx-Table_S4-Unnamed_4

Genes (34): DBP, APP, ANK3, ARF1, ACVR1, APOOL, AHCY, BUD31, DENND2C, ATP1A3, CSK, ARNT, ASS1, ACTC1, ALG5, ADRA2A, ACVR2A, ACSBG1, ECT2, ALDH2, BRCA1, AKT1, ACTB, ATP6V0A2, ATF3, ADCY3, ADORA1, ABCG2, ATM, ADORA2A, ACP3, ACADM, ACOT7, ASH2L
Column: CPT-118-1463-s002.xlsx-Table_S4-Unnamed_5

Genes (38): AR, ADRA2A, AURKB, EPOR, CUX1, ABO, ARNT, ADRB2, ACTN1, ADORA2A, ACTC1, ATF3, ACP6, DPYSL3, ACTG1, ALPP, AOC3, CAND1, ATP6V0C, ATP1A4, BET1, ASB2, DENND4C, ATP1A1, ADD1, ADAP1, ACSBG1, CA8, ACOT7, ALG6, ATM, AHR, ATIC, APP, ALDH1A3, AKT1, ACVRL1, ACTB
Column: CPT-118-1463-s002.xlsx-Table_S4-Unnamed_6

Genes (39): AR, ACSBG1, ERBB2, ATF3, BRCA1, AURKAIP1, ADD2, FOXO4, APP, ATP6V0E1, DUSP22, AXIN1, DPYSL4, CALM1, ADORA2A, ADORA2B, ALPL, AKT1, AHR, CAPZA2, ACSL6, AHCY, ACP6, ARID5B, CCDC8, ACAA1, ACTG1, BBIP1, ATP1B1, ATP1A4, ADORA1, ACOX3, ACTR1B, AP1B1, ATF4, AURKB, ATM, CASC3, ADAMTS6
Column: CPT-118-1463-s002.xlsx-Table_S4-Unnamed_7

Genes (41): AP1M1, ATP1A1, ADORA2A, BMP2, CYP51A1, ADAMTS14, CDKN1A, ACP6, BCL2, ALPP, AR, CCNK, B4GALT3, ALPL, CCAR1, CALM1, DPYSL5, GABPA, BBS1, CEBPD, CAPZB, ATP1B1, FCGR1A, COMMD7, ACAA2, BRCA1, AKR1E2, AP1S1, BTRC, ATM, ACTN1, AKT1, ARL2, AHR, ADRA2A, ATP6V1F, ATP1B3, ADORA1, ACSL6, DVL1, ASS1
Column: CPT-118-1463-s002.xlsx-Table_S4-Unnamed_8

Genes (45): DHFR, CYP2E1, BCR, ARID1A, ALPP, FOXJ2, ALAD, ALDH1A3, ACTR1B, AGRN, ATP6V0C, CAPZA2, ATP1B1, APP, BMP2, EGFR, CREB1, ADORA2B, ACP3, COPS2, BTRC, ATP6V1G1, CEBPA, AIFM1, ADRA2A, AP1S3, AP1S1, ACADM, CCNT2, CAV1, CHCHD6, CAMK1D, GABPB2, CDK1, BCKDHB, APOA1, ACVR1, DVL1, ATP1A4, AOC3, ADAMTS2, ATF3, ADRB2, BBS10, ATP1B3
Column: CPT-118-1463-s002.xlsx-Table_S4-Unnamed_9

Genes (41): ERAL1, APBB2, APP, GABPB2, ALDH2, CCNA2, CAND1, ACOT7, C1orf116, ESRRA, CHERP, AKT1, ACSBG1, EPHB1, AP1S2, COPS8, ATP6V0A2, DLD, ACVR1C, ATP1B3, CAMKK1, BCAT2, AGRN, ATP1B1, ATP6V0E1, CA12, CXCL12, B4GALT3, ADORA1, CYP2E1, ATP1A1, GATA1, CREB1, IFT38, CDC73, AHR, BBS12, ALOX5, AP2S1, CAPZB, BIRC3
Column: CPT-118-1463-s002.xlsx-Table_S4-Unnamed_10

Genes (41): AGRN, ADORA2A, BRCA1, ESRRA, CA13, AP1S3, CACNA2D2, AK5, GDI2, APP, ACSL6, BCR, AR, BBS4, ESR1, BDH1, ATP6V0C, GATA1, CTSA, CPSF1, ALDH2, COPG2, CHEK1, CDK1, AMD1, EPOR, ATP6V1F, ETS2, ALG10, DAB2, ACOX3, APOO, ACVR2A, CCNB1, CUL7, AKT1, DHCR24, BMP2, ALOX15, CACNA1C, ATP1A3
Column: CPT-118-1463-s002.xlsx-Table_S4-Unnamed_11

Genes (42): DCUN1D4, GSTP1, GATA6, AP2S1, AR, ARNT, DAB2, AOC3, APOOL, ATP6V1H, CALM1, ATF3, ENC1, CADM1, CAD, CCND1, DHDDS, FADD, ALG1, CDKN1A, ALAD, CCT2, CRNKL1, ETFA, BRCA1, ADAMTS7, CA3, ATP6V0E1, ACP6, CAPN1, AKT1, ERBB4, FES, AHR, ACSS1, ATP1A4, DOLPP1, CDK1, CREBBP, ALOX5AP, CACNB2, ALG12
Column: CPT-118-1463-s002.xlsx-Table_S4-Unnamed_12

Genes (43): ATP6V1F, CRX, FDFT1, CERS2, CCND2, EGLN3, ADCY3, DCTN1, ATP1B1, GNB1, CSTF2, CHM, FOXO4, CAPZA2, AP4E1, CDK5RAP2, GSTP1, ARF1, ALDH1A3, DPAGT1, AKT1, ESR1, ARID1A, APP, CCNA2, CBL, FPGS, CCT5, ASH2L, CDK1, APOBEC3A, ACSS2, ALG13, CDC20, CALM3, ALG10, ATF4, ACP3, CA4, ETS2, HPS1, AP2S1, CALM1
Column: CPT-118-1463-s002.xlsx-Table_S4-Unnamed_13

Genes (42): ADORA1, FYN, CDC73, ENTPD8, GNG4, HENMT1, ATF1, BCAR1, CSF1, GATA1, ALG5, FNTA, HPS4, CAPZB, CYP51A1, AR, DCTN2, ALDH1A3, CCT6B, ESR2, CEBPA, ALG13, APP, CTNNBL1, FBXW4, CREBBP, APBB2, ATP1B3, CA8, ACSBG1, CUX1, APOA1, ATP6V1G1, ARID5B, ARNT, CCDC8, CCND1, FCGR1A, CHRNB2, ALDH3A2, CCND3, CDKN1A
Column: CPT-118-1463-s002.xlsx-Table_S4-Unnamed_14

Genes (40): LEF1, CDC20, DNM3, CCND2, GRIN2D, CLCN6, ADORA2A, GLDC, FOXO4, CDK1, RAB10, CDKN2C, ATF3, CENPA, APOA1, ALOX15, ARNT, APP, DCTN4, ESRRA, BCR, CCND1, FBXW5, ALG5, CCT8, FGFR1, ALG6, CYP2E1, CD14, ARRB1, ALDH1B1, DHFR, GATA1, ARID1A, ACSL6, CSNK1D, AR, ATP6V0E1, ATP6V1H, DDOST
Column: CPT-118-1463-s002.xlsx-Table_S4-Unnamed_15

Genes (42): BAMBI, CCND3, CA12, CLCN7, ATF3, DDX21, CHM, GATA1, AR, CDC6, ARF1, ESR1, CD28, GATA6, ARNT, MAEL, ETS2, DHPS, DVL1, CHEK1, ALDH2, DYNC2H1, DNM3, GMPR, FGFR3, APP, RAB11A, ASH2L, ATP6V1F, ILK, CEBPA, ACSS1, ATM, C3, CDK1, ALPP, FBXW9, CENPF, GBA1, ADORA2B, DBP, ALOX5
Column: CPT-118-1463-s002.xlsx-Table_S4-Unnamed_16

Genes (45): AXIN1, AURKB, CRX, ATP6V1H, ARNT, ACSS2, MPPE1, ALOX5AP, CREB1, DYNC2H1, ATF4, CDC7, ADRA2A, CUX1, AR, GSK3B, GPX4, CDK4, IRS1, CDK5RAP2, DNA2, DHRS3, EPS15L1, CCNE1, FOXC1, FOXO4, ESR1, AOC3, CEP131, DTX4, FYN, ESR2, COMMD7, CA3, ARRB1, RAB13, ATF3, GGPS1, ATM, ALPP, BACH2, ALDH3A2, GPD2, BCL2, CALM1
Column: CPT-118-1463-s002.xlsx-Table_S4-Unnamed_17

Genes (44): CSF1, BIRC3, MRPL20, BAG1, ATF3, FXYD2, HADH, ANXA2R, CUX1, APP, ATP1B1, CA4, ALDH6A1, CEP135, JUN, F5, CDK1, ARRB1, GABPA, BET1, ESRRA, BCL2, CACNA1C, CETN2, AGPAT3, AMD1, COPS2, GSK3B, FOXO1, BRCA1, EIF1AX, AXIN1, GATA1, CALM3, RAB1B, DHRS4, CYP27A1, DVL1, HSF1, GPX4, COMT, CCNE2, AHR, AURKB
Column: CPT-118-1463-s002.xlsx-Table_S4-Unnamed_18

Genes (46): HLF, AK5, LAT, APRT, LEF1, COPS8, CBL, CACNA2D2, BAG2, CDK4, FOXO1, BLOC1S3, ATM, BDNF, F8, BCR, CUL7, DBP, MRPL24, EIF4G1, EGR3, ARTN, CAPZB, APOA1, AKT1, AOC3, FOXO3, B2M, HNF4A, E2F4, BMP2, GNAI2, BTRC, ALPL, CSNK1D, GABPB2, ESRRA, GNG8, RAB27A, CDC6, CREBBP, B3GALT6, CEP164, DLG2, HEXB, ATP1A4
Column: CPT-118-1463-s002.xlsx-Table_S4-Unnamed_19

Genes (44): AR, APP, IFT38, GATA1, CALM1, ATP1B1, CUX1, CDK6, APBB2, ELL, IL4I1, DVL1, CACNB2, EIF5B, FASN, BMP3, HLA-E, RAC3, AKR1E2, ATF3, B3GALT6, HK1, CDC73, AOC3, BAG3, IDI1, DCUN1D4, MRPL27, BAG1, BLOC1S4, CYP2D6, BET1, RAB39B, FOXO4, DLG2, GNAO1, CEP250, E4F1, DLG4, ALDH1A3, BIRC3, PLXNA1, CCR3, B4GALT3
Column: CPT-118-1463-s002.xlsx-Table_S4-Unnamed_20

Genes (46): MRPL28, HERC2, BAG2, ELP4, CDKN1A, HNF4A, ATF4, ELF2, GNAZ, BAG4, ENTPD8, BCAR1, PLXNA2, BMP1, BMP4, RAB40B, RHOA, CDK1, GADD45A, DNA2, DLG3, ATP1B3, APP, CDA, IDS, ALDH1A3, CEP72, ALDH2, FBXW4, CACNB3, CYP2D6, ARNT, JUN, APOA1, ESR2, AR, CALM3, CYP2E1, BIRC3, B4GALT3, GAPDH, FOXO4, BRCA1, LEF1, GNAS, DCTN2
Column: CPT-118-1463-s002.xlsx-Table_S4-Unnamed_21

Genes (45): ESRRA, BMP6, CCND1, CYP2E1, DNM3, APP, AR, BMP2, HSF1, GATA1, GNAZ, DLG4, ATP1B1, CDK4, ETS2, BAG5, BAG3, GAPDH, IFT140, ANXA2R, BCR, ALDH1B1, DNAJC6, PLXNA3, KAT2B, BLOC1S3, MRPL34, CDK5RAP2, CETN2, B4GALT3, C12orf43, IGF1R, PRKAA2, CALM1, RAB8A, CAV1, IDUA, RHOB, DHRS3, ARF1, CDKN1B, ETF1, ASS1, FBXW5, ESR1
Column: CPT-118-1463-s002.xlsx-Table_S4-Unnamed_22

Genes (46): IRS1, DLGAP1, GNB1, UPB1, FBXW9, CAMK2D, ETV4, ARID1A, BMP7, CALM1, DNM3, CEBPA, CDKN2C, JUN, RAB9B, PTK2, RHOBTB2, CAV1, AOC3, PDSS1, MRPL55, ARNT, B2M, ATP1A1, GFPT2, BACH2, DCTN2, CDK6, GATA2, IFT57, DHX34, BAG4, FOXJ1, ALDH2, BLOC1S4, ATF4, FIP1L1, ESR2, COPG2, GNAS, CBFA2T2, INPP5K, CDA, CBX8, BIRC3, DYNC2H1
Column: CPT-118-1463-s002.xlsx-Table_S4-Unnamed_23

Genes (41): CAMK2D, FLOT1, ALDH3A2, ARNT, GMPR, ESRRA, FOXO4, NME7, ETV7, CDKN1A, DLGAP3, CBL, CATSPER1, FUS, GUK1, CBFA2T3, AP2S1, CSNK1D, CDC73, CENPA, DNAJC24, RHOC, GFI1, BAG5, CALM1, MRPL57, CLDN4, KLHL13, ATP1B1, PDSS2, ARTN, CCNB1, BACH2, KDELR3, PYGB, DHCR24, BMP8A, JAK3, ETV4, E2F4, GNG12
Column: CPT-118-1463-s002.xlsx-Table_S4-Unnamed_24

Genes (42): ETS2, CNR1, CDK1, CALM3, PYGM, GNG4, SERPINE1, CBL, APOA1, ALDH6A1, CDKN1B, FLOT2, CDKAL1, BCKDHB, ATF3, GOT1, CTSZ, CCND1, RHOT2, BCAR1, CD44, FXYD1, E4F1, EGLN3, RHOF, DNM3, FXYD2, CCR4, ATP6V0C, IRF8, KIF17, FOXO4, BAMBI, KIT, GRB10, OBSL1, BMPR1B, PFKP, DHRS3, CEBPA, MRPS2, CEP164
Column: CPT-118-1463-s002.xlsx-Table_S4-Unnamed_25

Genes (41): ESPL1, NT5E, CDKN1A, CEBPD, RHOQ, KIF26A, BCL2, GLI1, GABPA, ATF4, C1GALT1, DCTN1, BCL6, CDKN2C, DVL1, SREBF1, CCND3, EGR1, FXYD2, CAV1, ETV4, RBX1, GPD2, GPR161, BMPR2, ATP1A1, FYN, LAT, ALG5, COL10A1, CNR2, ATP6V1G1, CEBPA, PIGM, CBLB, APP, CHEK1, RHOU, GSTP1, FOXJ2, PTK2
Column: CPT-118-1463-s002.xlsx-Table_S4-Unnamed_26

Genes (38): BRCA1, PKM, MYO18A, RPA1, HMGA1, SMYD4, ALPL, KIF2A, PIGV, CREB1, BCL6, SREBF2, GNAZ, FAM50A, CCNK, CLDN3, GMPR, ATP6V1H, AR, RHOT2, EPHX1, CEBPA, ATP1B1, COL11A1, DCTN2, BCAR1, FANCA, EGR2, GABPB2, BCR, CCAR2, CHEK1, CHRNA2, GBA1, E4F1, CDKN1A, GPT, GUCA1B
Column: CPT-118-1463-s002.xlsx-Table_S4-Unnamed_27

Genes (40): GUCY2D, RPS27A, EEF2, COL11A2, GPX4, BCOR, KIF3A, DCTN4, TDRKH, CLDN4, CRK, FBXO5, CHID1, RHOU, GPR161, ESR1, ALPP, CACNA1C, FOXJ1, GATA1, HSPA9, COL24A1, GNG8, BCL2, GAPDH, B4GALT3, CD14, CES4A, BLK, CHRNB2, PNP, ARF1, B3GALT6, GNAI2, CEBPB, BIRC3, CCR4, PIGX, CD40, EGR3
Column: CPT-118-1463-s002.xlsx-Table_S4-Unnamed_28

Genes (40): HADH, BTRC, B4GALT2, GATAD2A, CD34, PKM, GUK1, CDH1, DNM3, CALM1, CSGALNACT2, GATA1, CLCN6, PTK2, CREBBP, IGSF11, ATF1, KIF3C, ELMOD1, CHEK1, C1orf116, CENPA, BDNF, CMAS, FBXW4, COL18A1, GRIK1, CYP2A6, UBB, CBL, CSF1, GNAO1, ENPP2, COL25A1, PTPN2, AMPD3, BACH2, FOXO4, HCN1, ESR2
Column: CPT-118-1463-s002.xlsx-Table_S4-Unnamed_29

Genes (39): PTPRE, CENPF, CLCN7, CADM1, APP, ESRRA, CREB1, HAGH, COL1A1, HCN1, CD82, BMP2, LAT, EPHX1, COL6A1, GSK3B, CUX1, GNAQ, GRIN2D, DBF4, STS, INHBA, B4GALT3, PYGB, ESR1, HCN2, UBC, CALM3, CCND1, BCAT2, DVL1, CSF1, ATF3, C3, CPT1A, FBXW5, FYN, CDK1, GSPT1
Column: CPT-118-1463-s002.xlsx-Table_S4-Unnamed_30

Genes (39): CAV1, APRT, UBE2D2, CCNE1, PYGB, DCHS2, HELZ2, INPP4A, GNAS, BDH1, PYGL, CXCL12, BMP4, CYP2E1, ESR2, CALM1, HCN2, CSNK1A1, HOXA5, BCL6, ATF4, CREBBP, NR1H4, CACNA1C, FBXW9, GSTP1, FZD7, CPT1B, ETS2, HCN1, COL6A3, FXYD2, CREB1, F5, HNRNPA0, COL1A2, CENPH, DAB2, CDC20
Column: CPT-118-1463-s002.xlsx-Table_S4-Unnamed_31

Genes (37): DNA2, CTNNBL1, HCN2, UBE2D3, DHCR24, ATP1B1, TCIRG1, CALM1, FCGR1A, ARF1, DNAJC6, BMP6, CAMK1D, SLC44A4, GNB1, CRX, GABPA, ESRRA, INPP4B, CTNNB1, CYP2D6, H2BC13, COL23A1, HSD17B7, CYP27A1, C1GALT1, GABPB2, IFT140, FZR1, RAB1B, CLINT1, BMP1, CD14, HNRNPU, CDC73, COLGALT1, F8
Column: CPT-118-1463-s002.xlsx-Table_S4-Unnamed_32

Genes (37): JUN, CSGALNACT2, ASS1, GABPB2, HSD17B7, CDK1, H2BC15, SEC23A, UBE2K, E4F1, CD40, CREB1, CD28, FOXO4, DHCR24, DNM3, ETS2, FCGR1A, CYP2E1, SRC, IFT57, IDH2, BMP2, CYP2A6, COL24A1, HNRNPUL1, AXIN1, GNG4, CTSA, GNB1, CACNA1C, INPP5K, CAMKK1, CALM3, DLG2, KIF17, CNTN4
Column: CPT-118-1463-s002.xlsx-Table_S4-Unnamed_33

Genes (35): CYP1B1, COL23A1, GNG12, CUX1, LEF1, DLG3, ATF3, DTNBP1, CD44, BMP4, DLG2, IRF1, CAPN1, BAMBI, KCNA3, CDKAL1, HSD17B7, IL4I1, CYP2E1, SPTBN1, CACNA2D2, UBE2M, ETV4, COL25A1, GATA1, KAT5, H4C5, GABPA, DHFR, CAV1, EEF2, TBC1D14, CRTAP, GDF9, DBP
Column: CPT-118-1463-s002.xlsx-Table_S4-Unnamed_34

Genes (37): IRF2, H4C8, HSF1, DLG3, GNG4, ITGB4, BCAR1, COL25A1, GABPB2, DNM3, BMP7, LEP, FOXJ1, KLHL13, CYP2A6, CACNB2, DNAJB6, JUN, EEF2K, CD82, CDC6, CYP2D6, DVL1, ATIC, SPTBN5, CTNNB1, CDKN1A, GATA2, GMPR, UBE2Q1, KDSR, COL4A1, CBL, DHRS3, DLGAP3, KCNA7, CBFA2T2
Column: CPT-118-1463-s002.xlsx-Table_S4-Unnamed_35

Genes (36): TRAPPC10, DBP, DMTN, DVL1, BRCA1, LHB, ATP1A1, IRF8, CBLB, IRF7, CBL, COMT, GNB1, CDC7, GNPTAB, KCNH2, WTIP, COL4A3, CEBPA, DHRS4, H4C16, L2HGDH, ELF2, GATA3, DNM3, FOXJ2, LEF1, CTSZ, BCKDHB, CYP2E1, DLG4, EGFR, NT5E, CDH1, JUN, CACNB3
Column: CPT-118-1463-s002.xlsx-Table_S4-Unnamed_36

Genes (34): DVL1, CENPA, BTRC, LAT, BCL6, LDHA, MYL9, ATP1A4, GFI1, DIO2, KCNA7, CALM1, EGFR, KCNK10, CREB1, GPC1, CDK1, DNA2, DOLPP1, CUX1, CCNK, POLR2H, COL4A4, EMD, JUN, CCND1, GNG4, FOXO4, EGR1, HSD17B7, RBX1, DLGAP1, TRAPPC2, DHPS
Column: CPT-118-1463-s002.xlsx-Table_S4-Unnamed_37

Genes (34): FYN, GRB2, CDKN1A, COL5A1, ME1, BCR, GSTP1, PDE11A, KCNH2, NKAIN2, DPAGT1, CENPF, CCNE1, DLD, TRAPPC5, GSK3B, CREBBP, PYGM, CALM1, RPA1, CDC73, EPS15L1, ATP1B1, GTF3A, KIF13A, EFNB1, IL10, CYP1B1, DNAJC6, EPOR, DLGAP3, CDK14, CATSPER1, LEF1
Column: CPT-118-1463-s002.xlsx-Table_S4-Unnamed_38

Genes (34): ESR1, CDK1, TRAPPC9, COL6A1, DMD, CCR4, PDE1A, CRK, GSTP1, CAV1, E4F1, ME3, DNM3, ATP6V0C, ERBB2, ESRRA, RPL39, INTS1, OSBPL5, EGR1, KCNK10, LEF1, GUK1, CEBPA, BDNF, CALM3, CDK4, CYP2E1, NR1H4, H3-3A, GABPA, RPS27A, CENPH, HLF
Column: CPT-118-1463-s002.xlsx-Table_S4-Unnamed_39

Genes (35): TTC21B, ECHS1, HBEGF, BLK, CDKN1B, PKM, HSD17B7, OTUD6A, CRX, DNMT3A, KIF17, POU2F1, INTS6, CEBPB, CHEK1, HELZ2, EPHB1, COL6A3, CEBPA, CD14, ATP6V1G1, ESRRA, CCR4, ETS2, TFDP1, GADD45A, CASC3, MTHFR, DDX51, ESR1, PDE1B, E4F1, SART1, HAUS3, E2F3
Column: CPT-118-1463-s002.xlsx-Table_S4-Unnamed_40

Genes (35): ESR2, ECSIT, RAB3IP, HLF, CEBPB, CORO2A, BMP2, ENTPD4, CD28, CSF1, GATA1, UBB, PDE2A, FHL2, IFT70A, CEBPA, E2F4, CRTAP, EXT1, DVL1, H2BC13, BCKDHB, ETS2, PDE4D, KIF3A, SNRPN, HAUS4, PNP, EPHX1, IGF1, CLDN3, DNAJC6, PHGDH, IRF1, CBX8
Column: CPT-118-1463-s002.xlsx-Table_S4-Unnamed_41

Genes (36): PKM, E4F1, HMGA1, EPOR, FANCA, GATA6, ENTPD4, JUN, CSNK1D, IKBKB, CD34, EXTL3, DYNC2H1, CDH1, CHCHD6, USO1, KIF3C, U2AF2, ENTPD5, PDGFA, PDE3A, FOXO4, BMP3, UBC, CSNK1A1, DTNBP1, BDH1, RGS6, HAUS8, CSF1, CREB1, PYGB, CEBPB, ESRRA, CCND1, HNF4A
Column: CPT-118-1463-s002.xlsx-Table_S4-Unnamed_42

Genes (36): CLCN6, CDH1, CDKN1A, GFI1, GABPA, LEF1, UBE2D2, C1GALT1, CRX, PDE4C, SMO, EED, CD14, HNF4A, IKBKB, EGR1, HENMT1, ENTPD8, UPP1, E4F1, FBXO5, FCGR1A, PDGFB, KAT2B, BMP4, IRAK4, EPHX1, ESR1, CTNNB1, PLOD2, COL11A2, CXADR, CYP2E1, PYGL, DYNC2I2, FLNA
Column: CPT-118-1463-s002.xlsx-Table_S4-Unnamed_43

Genes (32): EGFR, GABPB2, PDE4D, SCNN1A, DVL1, CTBP1, SPHK1, JUN, PNP, HLF, FLOT2, IKBKE, LEF1, CXCR2, CA12, UBE2D3, CDC73, GLI1, CDK5R1, COL18A1, BMP6, ESRRA, FOXO3, ETV4, COL11A2, HSD17B1, NKAIN2, DBP, FLNA, PEX5L, EGR2, CDKN2C
Column: CPT-118-1463-s002.xlsx-Table_S4-Unnamed_44

Genes (33): DHRS3, ESR1, NME7, ETFA, ETS2, FOXJ1, HNF4A, GAK, TCP1, GRIK1, EXT1, CYCS, LEP, HSD17B7, EFNB1, BMP7, COL1A1, FOXO4, LIN28A, SLC10A1, CDH1, CLDN3, UBE2M, CDKN1A, IRAK4, PDE6B, EGR1, CA13, CTNNB1, CREBBP, EGR3, PTK2, PLEKHA5
Column: CPT-118-1463-s002.xlsx-Table_S4-Unnamed_45

Genes (31): IRF1, GSTP1, CUX1, CSF1, TTC8, CREBBP, HSP90AA1, BMPR1B, FZR1, PTK2, CEBPA, COL18A1, DNAJC22, PDE7B, EGR2, FASN, CDK1, ESRRA, EXT2, LMNA, GBA1, FOXO1, EPOR, IGF1, FXYD2, FADD, SLC12A4, DAB2, UBE2Q1, CA3, SDHA
Column: CPT-118-1463-s002.xlsx-Table_S4-Unnamed_46

Genes (33): CSF2RB, ESR1, PYGL, FOXO4, PRKACA, WTIP, TUBA8, FOXJ2, CEBPB, LRRC10, EGR3, GADD45A, GNG4, HDAC4, SPHK1, FAM20C, DNMT3A, CRX, GALE, IRF2, CDK5R1, HSPA2, COL1A1, EXTL3, CA4, DBF4, MNAT1, DBP, GAPDH, IGF2, BMPR2, SAMM50, SLC12A5
Column: CPT-118-1463-s002.xlsx-Table_S4-Unnamed_47

Genes (31): GATA1, DDX21, CES4A, PYGM, PRKAR1A, CREB1, DVL1, DHX34, EXT1, H2BC15, IRF3, GNPTAB, PARP1, ESR2, EMD, CSK, GAPDH, FOXO4, ILK, MPZL1, CDKN1A, CAD, CSF1, IL1RN, TUBB1, FXYD2, CALM1, TM7SF2, SERPINE1, SLC12A6, FLNA
Column: CPT-118-1463-s002.xlsx-Table_S4-Unnamed_48

Genes (31): SLC19A2, INCENP, GCAT, GFI1, PRKAR1B, PHAX, E2F3, CSK, MRO, HMGA1, FUT1, FLOT1, IRF7, IRS1, SLC12A7, GATA1, ESRRA, CEBPA, DHFR, FLNA, CSNK1A1, DIABLO, CSF1, CHRNA2, TCIRG1, ESR1, CALM3, GPR37L1, TUBA8, CCNB1, FYN
Column: CPT-118-1463-s002.xlsx-Table_S4-Unnamed_49

Genes (30): TTC21B, SNCA, FLNB, CTNNB1, HNF4A, GDF9, GBA1, SLC4A10, CUX1, PRKCZ, GRB2, E4F1, FUT7, CAPN1, GAB1, DNAH11, CHRNB2, CDA, MTAP, IRF8, DKK1, FADD, CSNK1D, JUN, GSDMA, FLOT2, POLR2H, CEBPB, GCNT1, ETS2
Column: CPT-118-1463-s002.xlsx-Table_S4-Unnamed_50

Genes (31): IFT70A, CTNNB1, LEF1, HOMER2, FBXO45, EGFR, DNAJC24, CTNND2, NFATC2, GATA1, SLC4A8, KDELR3, CYP2E1, FUT9, CLCN6, GCLM, GFI1, FOXO4, PTK2, POU2F1, FGF13, GLDC, CAV1, SRC, HBEGF, FLOT1, GSK3B, CEBPD, CDIPT, JUN, DNMT3A
Column: CPT-118-1463-s002.xlsx-Table_S4-Unnamed_51

Genes (30): CDK1, H2BC13, COL11A2, FOXJ1, UPP1, CTSA, GFI1, GLYATL1, DBP, DRD4, HOXA9, OBSL1, FSTL1, TBCCD1, EGR1, CCNB1, CLDN3, E4F1, KIF26A, KAT2B, CTSH, FOXO3, GLTP, LHB, FOXO4, SLC12A5, PTGS2, FXYD2, GCLM, HIP1R
Column: CPT-118-1463-s002.xlsx-Table_S4-Unnamed_52

Genes (26): COL24A1, HSD17B1, KIF2A, DRD5, DYNC2I2, LMNA, PHGDH, TAF1B, CTSV, GALC, TRIM45, GABPB2, CLDN4, HSD17B7, DCHS2, FOXO4, EED, CEBPB, LEF1, GNAS, GDF9, H2BC15, EGR2, FYN, GMPR, CCND1
Column: CPT-118-1463-s002.xlsx-Table_S4-Unnamed_53

Genes (26): FXYD1, COL5A1, ME1, DENND2C, GHR, DVL1, FXYD2, TAF8, GNAZ, LMO2, CYP1B1, EGR3, POU2F1, HSF1, EGR2, GNAS, HMGA1, CERS2, GNAO1, LEF1, GATA1, CNR2, CUX1, CCND3, GALE, ZSCAN2
Column: CPT-118-1463-s002.xlsx-Table_S4-Unnamed_54

Genes (26): EPHA7, GRB2, GALNT4, CES4A, CYP27A1, GNG4, HSF2, COL11A2, FYN, ELP4, FXYD2, TRIP13, HSD17B7, COLGALT1, GNAS, ME3, GHSR, CCR3, GNPDA2, DHCR24, E2F4, CXCR2, MAEL, LRP5, PRDX6, GNAO1
Column: CPT-118-1463-s002.xlsx-Table_S4-Unnamed_55

Genes (25): DAB2, GPD2, GOT1, DHRS3, EPOR, HSPA2, E4F1, CYP27A1, CHPT1, GSTP1, HSP90AA1, GAPDH, COMT, COL18A1, UBB, IGF1, GNA11, GATA1, NINL, PRKAA2, GNAZ, CCR4, GNGT2, NCOR2, MAP1B
Column: CPT-118-1463-s002.xlsx-Table_S4-Unnamed_56

Genes (26): GTF3A, GATA1, NR3C1, CLDN4, GNA15, DHCR24, CD28, DKK1, GNPDA2, ESPL1, COL1A1, ERBB2, EEF2, GPX4, DNAH11, IGF1R, UBC, MAPK3, HSPA1L, GNAZ, GATA3, PRKCZ, NME7, CORO2A, IL10, GSTO1
Column: CPT-118-1463-s002.xlsx-Table_S4-Unnamed_57

Genes (25): MITF, DNM3, ILK, CMAS, PCNT, GSK3B, EGR2, H3-3A, GNAI2, DNAJC22, ESR1, GUCA1B, CD34, HADH, PLEKHG3, COL23A1, DKK1, CREB1, ESPL1, RAB40B, IL2RA, GBA1, GNB1, ZFP64, HSPA2
Column: CPT-118-1463-s002.xlsx-Table_S4-Unnamed_58

Genes (26): CMPK2, HIBCH, ESR1, GUCY2D, GNAO1, IL2RB, DOK1, POU2F1, RBM19, GCNT1, GSTP1, ESR2, DTX4, CD44, GNB1, DNAJB6, RAB11A, GSTO1, COL25A1, PER2, IRF7, ELMOD1, GNG4, HERC2, CREBBP, HSPG2
Column: CPT-118-1463-s002.xlsx-Table_S4-Unnamed_59

Genes (25): IGF1, COMT, CDK1, DOK4, HEXB, GNG4, HNF4A, HAGH, ESRRA, DNAJC6, GTF3A, SHISA2, GNAQ, ILK, IRS1, CPT1A, DVL1, GCNT2, GNG8, RAB1B, RUNX2, PIGR, H3-3A, CRTAP, EPOR
Column: CPT-118-1463-s002.xlsx-Table_S4-Unnamed_60

Genes (26): E2F4, ETS2, DOK6, SPRYD7, GNG8, CREBBP, H4C8, CSNK1D, HLF, GMDS, JUN, IRS1, HSF1, ETV4, H2BC15, GPC1, IKBKG, PPM1K, ERBB2, IDH2, GNAS, TBX19, DNM3, CDK14, RAB3IP, CPT1B
Column: CPT-118-1463-s002.xlsx-Table_S4-Unnamed_61

Genes (25): TBX19, GPC4, ESR1, VDR, ETV7, EXT1, H4C5, IL10, CTBP1, CDK4, HLF, INPP4B, CSF1, GRIK1, KAT2B, HNF4A, GNB1, IRF1, GMPPA, CRLS1, ITGB4, E4F1, DOK1, PRPF38B, RAB8A
Column: CPT-118-1463-s002.xlsx-Table_S4-Unnamed_62

Genes (23): GPC5, CDKN1A, EZH2, TMEM132B, HK1, JUN, EXT2, EFNB1, CTNNB1, JAK3, GMPPB, SEC23A, HSD17B7, CSF1, ESR2, PTK2, HSF1, GNG10, EGFR, GRIK3, IVD, DRD5, KCMF1
Column: CPT-118-1463-s002.xlsx-Table_S4-Unnamed_63

Genes (24): LEF1, GMPR, SEC24A, CTNND2, DSG2, HLF, ETS2, KHDRBS3, EGR2, GRIK4, MTHFR, FASN, CYP1B1, JUN, CXCR2, HSF1, GSTP1, TRAF6, EXTL3, GNG12, HSPA1L, RAB1B, EGFR, CEBPA
Column: CPT-118-1463-s002.xlsx-Table_S4-Unnamed_64

Genes (25): EZH2, UBE2Q1, GNE, FBN1, HSF2, RBM19, LEF1, CYP2E1, HNF4A, GNG2, CYP1B1, CUX1, CENPA, KAT5, FADD, EGR3, HS3ST1, GRIN2C, DSP, LIPC, NAPA, HSPA2, LHB, SPTBN1, EGR1
Column: CPT-118-1463-s002.xlsx-Table_S4-Unnamed_65

Genes (25): HSPH1, VKORC1, CLDN3, CYP2A6, SPTBN5, LRAT, IDS, FADD, HSD17B7, FGFR1, PIK3R2, HS3ST4, CXADR, DUSP22, GPX4, KLF2, EGR2, CYP51A1, RHOA, GNG4, FDFT1, ELF2, LHB, GRIN2D, LIN28A
Column: CPT-118-1463-s002.xlsx-Table_S4-Unnamed_66

Genes (23): LMO2, ZNF274, GRM8, ENPP2, GUK1, SDC3, LMNA, GNG8, FLNA, IDUA, LEF1, IGF1, MTAP, SMOX, DGKA, FLOT1, EGR3, FOXJ1, SSU72, HSPG2, CYP2D6, DVL1, CLDN4
Column: CPT-118-1463-s002.xlsx-Table_S4-Unnamed_67

Genes (23): COMT, IGF1R, FOXJ2, ZNF43, HK1, EFNB1, MOB4, ERBB2, IDH2, TDRKH, NDUFC2, CYP2E1, GTF3A, FLOT1, IL10, EPHB1, SOWAHC, LEPR, GNGT2, SNCA, MBNL1, FLOT2, DGKE
Column: CPT-118-1463-s002.xlsx-Table_S4-Unnamed_68

Genes (24): TNFRSF11A, EGFR, EPOR, IL1A, HK3, DGKA, IKBKB, FOXO4, H3-3A, ESR1, FOXJ3, GPR37L1, CREBBP, DGKG, MPPE1, DBP, IGF1R, LHB, ILK, TRAPPC10, FLOT2, OGDH, TCF7, MRPL24
Column: CPT-118-1463-s002.xlsx-Table_S4-Unnamed_69

Genes (24): NME7, TRIP13, FOXP1, ILK, DDOST, NOG, CSF1, PAFAH2, INHBA, IL4R, TPD52, FOXO3, IKBKE, DGKG, HMGCR, TRAPPC2, DGKK, ESR2, ENC1, ERBB2, FOXO1, MCM2, GRB2, HLF
Column: CPT-118-1463-s002.xlsx-Table_S4-Unnamed_70

Genes (21): IKBKG, TRAF6, DDX21, IRS1, ESRRA, DGKZ, NFATC2, JUN, NRXN3, TRAPPC5, CSF2RB, ERBB4, PFKL, GRK4, FREM2, UBB, HNF4A, NR3C1, EPHA7, IRF7, FOXO4
Column: CPT-118-1463-s002.xlsx-Table_S4-Unnamed_71

Genes (24): FYN, GABPA, ETS2, JUN, IL1A, LEF1, UGGT1, HOXA9, TXNDC5, CTSH, DHRS3, DDX51, NUDT14, ESR1, EPHB1, HOMER2, PRDM2, DHCR24, FOXP1, ITGA2, PFKP, GRK5, TRAPPC9, NRXN3
Column: CPT-118-1463-s002.xlsx-Table_S4-Unnamed_72

Genes (23): VGLL4, ETV4, DHCR24, UBB, GATA1, EPOR, PTK2, OSBPL2, FZD5, PDE9A, KAT2B, ESR2, ITGA2B, DHFR, GRM8, DKK1, PHKG1, FTH1, HSD17B7, LHB, IRAK4, CUX1, TUBGCP4
Column: CPT-118-1463-s002.xlsx-Table_S4-Unnamed_73

Genes (23): DHODH, PKM, PFKP, ESRRA, FURIN, HENMT1, IRF1, DMD, LMO2, ETV7, KAT5, PDE4D, ITGA3, CXCR2, UBE2Q1, INPP5D, GATA2, ERBB2, DHPS, UBB, RBL1, FZD7, ZBP1
Column: CPT-118-1463-s002.xlsx-Table_S4-Unnamed_74

Genes (24): F2R, GABPB2, CYCS, IRF7, ZNF274, DOK4, ERBB4, PDGFB, DHRS3, USO1, EXTL3, RBX1, PLA2G2F, PHGDH, LDHA, KIT, ZFP64, IRS1, DHPS, GABPA, LRP1B, HNF4A, GATA3, ITGB1
Column: CPT-118-1463-s002.xlsx-Table_S4-Unnamed_75

Genes (21): KRAS, F3, DLD, PNP, DOK6, ESR1, GATA6, FGF13, IRS1, LTBP1, LEF1, ITGB2, GATA1, PIGM, CYP2A6, SERPINE1, GABPB2, DHRS3, HSD17B7, JAK2, PPARG
Column: CPT-118-1463-s002.xlsx-Table_S4-Unnamed_76

Genes (21): DHRS4, LEF1, PIGV, ITGB4, CYP2D6, FLOT1, JUN, PRR11, MAP1LC3A, ITGB5, HSF1, GDF7, GATAD2A, PTK2, STAT3, GADD45A, ESR2, ME1, DVL1, FAT3, DNM3
Column: CPT-118-1463-s002.xlsx-Table_S4-Unnamed_77

Genes (21): FLOT2, EGFR, GFI1, MGAT4B, PTCH1, FGFR1, PYCR2, HSP90AA1, JUN, ESRRA, ITGB5, GDF9, MITF, THBD, GATA1, LEF1, DIO2, PIGX, DVL1, LEP, CYP2E1
Column: CPT-118-1463-s002.xlsx-Table_S4-Unnamed_78

Genes (21): MGST3, LMNA, E2F4, PYGB, LEP, FHL2, GFI1, UBB, F2R, DAB2, KCNA3, DLD, EGR2, JUN, GNG8, FOXC1, PTK2, PRDX6, HSPA9, GNAQ, NAPA
Column: CPT-118-1463-s002.xlsx-Table_S4-Unnamed_79

Genes (21): GMPR, HTR1D, PYGL, ELF2, F5, GNAS, GPAA1, L2HGDH, DGKG, LMO2, NOTCH1, KCNJ11, DNM3, PRKAR1B, E4F1, FLOT1, LTC4S, UBC, FOXJ1, RAB1B, MTAP
Column: CPT-118-1463-s002.xlsx-Table_S4-Unnamed_80

Genes (21): GSK3B, P4HB, DGKZ, ECHS1, FOXJ2, PTK2, VGLL4, EPHX1, RAPH1, FMR1, LAMA5, MTHFR, DPAGT1, QDPR, KCNK10, GNG4, MCF2L, ICOS, MGST3, FADD, GNAZ
Column: CPT-118-1463-s002.xlsx-Table_S4-Unnamed_81

Genes (21): ERBB2, PYGB, ICOSLG, EEF2, FOXJ3, LAMC2, E4F1, NDST3, GPIHBP1, FOXC1, KCNK3, PDE4D, MCM2, FAM20C, GNB1, RASAL2, DIABLO, NFATC2, GSTP1, VRK1, RBP1
Column: CPT-118-1463-s002.xlsx-Table_S4-Unnamed_82

Genes (19): FOXO1, NME7, MCM6, SHANK2, EEF2K, DNM3, H2AJ, FCGR1A, SLC26A4, ECHS1, ESR1, PDGFA, GRIK1, LAT, FOXO3, RPS27A, IGF1, NOS2, GNG12
Column: CPT-118-1463-s002.xlsx-Table_S4-Unnamed_83

Genes (18): SLC35D1, PDGFB, H3-3A, GNG4, GTF3A, LEF1, PPM1G, SRC, NUDT14, FGFR1, EGFR, FOXO3, SIX4, ECSIT, DOK1, ESR2, IGSF11, FOXO4
Column: CPT-118-1463-s002.xlsx-Table_S4-Unnamed_84

Genes (20): GNG8, TUBA8, PDIA6, FOXO4, H2AJ, UBE2K, EGR2, PFKP, LMO2, HDAC4, SLC35D1, LIMS1, FGFR3, IL10, FOXP1, EGFR, DRD4, PHACTR4, ESRRA, PTGS2
Column: CPT-118-1463-s002.xlsx-Table_S4-Unnamed_85

Genes (18): IL12RB2, UPP1, FLNA, FXYD2, ETV7, MYL9, EIF1AX, LMNA, PKM, SMAD1, H3-3A, GPC4, FTH1, ENPP2, PGM2L1, RB1, H2BC13, DRD5
Column: CPT-118-1463-s002.xlsx-Table_S4-Unnamed_86

Genes (18): FYN, NFATC2, PHGDH, EIF4G1, F2R, FOXJ1, H2BC15, ENTPD4, HERC2, RBL1, MYO1D, IL1A, PLOD2, PLA2G2F, GRM2, SNCA, DSG2, GABPA
Column: CPT-118-1463-s002.xlsx-Table_S4-Unnamed_87

Genes (18): EIF5B, PLS3, ENTPD5, GABPB2, F3, FOXO1, PHKG1, PDGFB, GAB1, NKAIN2, GRM6, RERE, PLOD3, H2BC13, DSP, SOX4, H4C5, IL2RA
Column: CPT-118-1463-s002.xlsx-Table_S4-Unnamed_88

Genes (18): F5, PKM, PLEC, H4C8, SIX4, GALE, ENTPD8, ELF2, FOXO3, GRM7, NR1H4, H2BC15, GAPDH, PRDX6, IL2RB, PTK2, DVL1, STK32C
Column: CPT-118-1463-s002.xlsx-Table_S4-Unnamed_89

Genes (16): GATA1, H4C16, TEF, PLOD2, H4C5, FOXO4, EPHX1, SMPD3, PTK2, SERPINE1, GRM8, EFNB1, IL4R, F8, PNP, PRKCZ
Column: CPT-118-1463-s002.xlsx-Table_S4-Unnamed_90

Genes (18): SPRED1, INHBA, SERPINH1, H4C8, PTK2, HLF, ERBB2, GATA6, PYGB, ESRRA, RAPGEF2, GSK3B, PYGL, FADD, EGFR, GATA2, FSTL1, UBB
Column: CPT-118-1463-s002.xlsx-Table_S4-Unnamed_91

Genes (18): PTK2B, ETFA, HNF4A, H4C16, HDAC4, SERPINE1, FXYD2, FAM20C, EGLN3, INPP5D, SRC, RAP1A, ERBB4, SIPA1L2, GATA3, GDNF, PYGL, UMODL1
Column: CPT-118-1463-s002.xlsx-Table_S4-Unnamed_92

Genes (17): HOXA4, SDC2, UTP23, SMAD1, STS, ESR1, GFAP, INPP5K, EGR1, FYN, FASN, SNCA, ETV4, GATA6, PYGM, HLF, RHOQ
Column: CPT-118-1463-s002.xlsx-Table_S4-Unnamed_93

Genes (18): EXTL3, HMGA1, SDC3, TP73, HOXA9, GCLM, VDR, FZD5, STAT3, GFRA2, ESR2, IRF1, FBN1, SCNN1A, SERPINE1, HNF4A, SRC, ELF2
Column: CPT-118-1463-s002.xlsx-Table_S4-Unnamed_94

Genes (15): GFI1, TBC1D32, TIMP1, UGCG, FZD7, SDC4, EMD, ESRRA, IRS1, HSD17B7, HMGCR, FAH, FLNA, SHANK2, GNAZ
Column: CPT-118-1463-s002.xlsx-Table_S4-Unnamed_95

Genes (15): ETF1, HSP90AA1, GAB1, TGFB2, SERPINE1, UBB, EPOR, FASN, GNB1, SLC10A1, UGT2B15, HSF1, HNF4A, FLOT1, ITGA2B
Column: CPT-118-1463-s002.xlsx-Table_S4-Unnamed_96

Genes (15): GABPB2, TXNDC5, ITGAM, VDR, ILK, FLOT2, EPS15L1, SERPINH1, HOXA5, ETS2, UGT8, GNG4, SLC12A4, GNG8, HSPG2
Column: CPT-118-1463-s002.xlsx-Table_S4-Unnamed_97

Genes (15): HOXA9, SLC9A1, IKBKB, FMR1, FAM50A, JAK2, FOXC1, GPAA1, SLC12A5, INCENP, UPP1, ESR1, GNB1, ZNF2, GPX4
Column: CPT-118-1463-s002.xlsx-Table_S4-Unnamed_98

Genes (13): FOXO1, SRC, INHBA, GPC4, FASN, SLC12A6, GNG10, GRB10, FPGS, JAK3, HSD17B7, IKBKE, ESR2
Column: CPT-118-1463-s002.xlsx-Table_S4-Unnamed_99

Genes (13): FXYD2, GPR161, IKBKG, GRB2, SLC12A7, TRIO, JUN, FREM2, IGF1R, FAT3, ESRRA, GNG12, IRS1
Column: CPT-118-1463-s002.xlsx-Table_S4-Unnamed_100

Genes (13): IL12RB2, ITGA2B, FURIN, GRM7, GSK3B, KL, FBXW9, GABPA, WNT4, SLC1A2, ETS2, GNG2, IL10
Column: CPT-118-1463-s002.xlsx-Table_S4-Unnamed_101

Genes (12): ITGAM, GABPB2, ETV4, GNG4, KRAS, SLC1A3, GSDMA, GTF3A, FXYD2, FCGR1A, IL2RB, IRF7
Column: CPT-118-1463-s002.xlsx-Table_S4-Unnamed_102

Genes (12): GABPB2, H3-3A, GSK3B, F2R, GALE, INHBA, FLNA, ITGB2, LAT, ITGA2B, GNG8, SLC1A6
Column: CPT-118-1463-s002.xlsx-Table_S4-Unnamed_103

Genes (11): LEF1, ITGB4, GATA1, HBEGF, INPP5D, GNGT2, SLC1A7, FADD, GTF3A, FOXC1, GAPDH
Column: CPT-118-1463-s002.xlsx-Table_S4-Unnamed_104

Genes (12): SLC24A2, LEP, JUN, JADE1, GPC1, FASN, IRF1, GATA3, GATA1, H3-3A, FOXJ1, HDAC4
Column: CPT-118-1463-s002.xlsx-Table_S4-Unnamed_105

Genes (12): FGF13, GBA1, GCLM, JUN, LEPR, HLA-C, HCAR2, SLC24A3, GPC4, FOXJ2, IRS1, KAT2B
Column: CPT-118-1463-s002.xlsx-Table_S4-Unnamed_106

Genes (12): LPCAT4, JAG2, GCAT, GRB2, HLA-E, KAT2B, SLC24A4, FOXO1, GDNF, KAT5, FGFR1, HDAC4
Column: CPT-118-1463-s002.xlsx-Table_S4-Unnamed_107

Genes (11): SLC4A10, GFPT2, JAK2, FOXO3, KDM4B, HNF4A, FGFR3, GRK5, GFAP, H2BC15, MAEL
Column: CPT-118-1463-s002.xlsx-Table_S4-Unnamed_108

Genes (12): MAPK3, GRM2, GLDC, JAK3, KIF2A, FOXO4, KMT2D, H4C8, SLC4A8, GFRA2, FLNA, HSD17B7
Column: CPT-118-1463-s002.xlsx-Table_S4-Unnamed_109

Genes (11): MPZL1, JUN, H4C16, FXYD2, LAT, GRM6, KMT2D, SLC9A1, FLOT1, HSF1, GLRX
Column: CPT-118-1463-s002.xlsx-Table_S4-Unnamed_110

Genes (12): MYO18A, LEF1, FYN, GRM7, HSF2, FLOT2, HMGA1, GNA15, LAS1L, GLYATL1, KL, SLC9A7
Column: CPT-118-1463-s002.xlsx-Table_S4-Unnamed_111

Genes (12): HSP90AA1, GRM8, GABPA, HNF4A, LAT, LLGL1, GNAI2, GMPR, SNAP25, NFATC2, FOXJ2, LEF1
Column: CPT-118-1463-s002.xlsx-Table_S4-Unnamed_112

Genes (11): LMNA, NINL, HSPA2, GNB1, GNA11, LEF1, GSK3B, TUBB1, HOXA4, GABPB2, FOXO4
Column: CPT-118-1463-s002.xlsx-Table_S4-Unnamed_113

Genes (10): NOS3, LEFTY2, FTH1, GADD45A, H3-3A, GNA15, HOXA5, GNG12, IGF1, LMO2
Column: CPT-118-1463-s002.xlsx-Table_S4-Unnamed_114

Genes (10): GNAQ, HBEGF, IGF1R, HOXA9, LTA, GATA1, FURIN, GNG4, MAFB, OSBPL5
Column: CPT-118-1463-s002.xlsx-Table_S4-Unnamed_115

Genes (11): H4C8, FXYD1, MCF2L, GATA3, MAP3K7, GPIHBP1, HSD17B1, PF4, GNB1, MGAT4B, IL10
Column: CPT-118-1463-s002.xlsx-Table_S4-Unnamed_116

Paper: PMC12254003 (part 4 of 5)
